Paper: PMC13672140
Gene lists read by software from the paper's tables and supplementary files (Rummagene). Names were converted to human gene symbols, whatever the organism studied; row order is not kept.

Column: 41551_2026_1686_MOESM8_ESM.xlsx-SourceDataSuppInfoFig6C-Unnamed_0
Genes (12): CYP4F11, CYP2C9, CYP2D7, CYP3A4, CYP3A5, CYP2C18, CYP2S1, CYP4F2, CYP4F3, CYP1A1, CYP2B6, CYP4F12

Column: 41551_2026_1686_MOESM8_ESM.xlsx-SourceDataSuppInfoFig6D-Unnamed_0; 41551_2026_1686_MOESM10_ESM.xlsx-Fig2C_rawData-Unnamed_0
Genes (8): MUC17, MUC13, MUC5B, MUC4, MUC1, MUC3A, MUC5AC, MUC12

Column: 41551_2026_1686_MOESM8_ESM.xlsx-SourceDataSuppInfoFig11C-Epithelium
Genes (5): VCAM1, ICAM5, MCAM, CERCAM, ALCAM

Column: 41551_2026_1686_MOESM10_ESM.xlsx-Fig2F_rawData-Unnamed_0
Genes (15): COL4A1, LOXL2, ECM2, COL6A2, COL27A1, COL6A1, COL11A1, COL5A3, BGN, COL18A1, LOXL3, COL5A2, COL6A3, COL13A1, COL4A2

Column: 41551_2026_1686_MOESM10_ESM.xlsx-Fig2G_rawData-Epithelium
Genes (29): AGTR1, TGFB1, MAP3K8, PARK7, LGALS1, CD28, RPS19, LBP, SNCA, ABCC1, NUPR1, WNT5A, TRPV4, C3, IL6ST, CTSC, SERPINE1, OSMR, HYAL2, HTR2A, TSLP, NLRC4, CD81, ZP3, GPSM3, NLRP1, IL16, PLA2G7, IDO1

Column: 41551_2026_1686_MOESM10_ESM.xlsx-Fig2G_rawData-Fibroblast
Genes (22): AGTR1, GBP2, BTK, SERPINE1, NLRP1, GBP3, WNT5A, MAP3K8, NUPR1, GPSM3, LBP, CEBPB, GSDMD, NAIP, HTR2A, ETS1, NLRP3, CCR7, GBP1, PLA2G7, PDE2A, LGALS1

Column: 41551_2026_1686_MOESM11_ESM.xlsx-Fig3F_rawData-Healthy; 41551_2026_1686_MOESM11_ESM.xlsx-Fig3F_rawData-IBD
Genes (6): CXCL8, LCN2, CCL2, CXCL10, IL6, IL10
